Gene lists read by software from the paper's tables and supplementary files (Rummagene). Names were converted to human gene symbols, whatever the organism studied; row order is not kept.

Genes (19): MT1M, SERPINB4, CXCL6, CXCL1, FPR3, CCL3, CCL4L2, SERPINB7, LRRC55, NOS2, OLFM4, CSF2, CCL3L3, CCL4L1, CYP24A1, CHI3L2, SLC30A2, MT1H, MT1G
Column: 41467_2024_48141_MOESM1_ESM.pdf-0-0

Genes (229): IL19, GBP3, ISG15, GBP4, IER3, SLC11A2, NOS2, PLAU, C1QTNF1, GCH1, TNIP3, MSC, CXCL9, CSF2RB, ALDH1A3, UBD, NFKB2, FCAMR, IL11, BDKRB1, CCL7, IL6, IL1A, ZC3H12A, CCL8, QPCT, IFIT1, VNN2, MX2, SIGLEC14, CXCL11, SSTR2, MARCHF3, CCL4, ATP5MF-PTCD1, TMEM132A, CCL4L2, IL10, IL24, C2CD4A, HCAR2, KRT6B, TRAF1, MMP3, IL20, CCL5, ALOX15B, NFKBIA, IL32, PLPP3, CCL22, IFI44, TNFAIP2, IL7, OAS1, CSF1, SERPINA3, ACSL4, PTX3, CDRT4, FST, CCRL2, TNFSF8, TREM1, DUOX2, TRIM31, CXCL8, IRAK2, IFI6, SAA4, NFKB1, PTAFR, OLFM4, SAMSN1, SLC2A6, RSAD2, CD40, COXFA4L3, DEFB4A, PLEK, IL7R, CX3CL1, LAMB3, CCL3, GDA, GBP1, OASL, CFB, ST20-MTHFS, CSF3, TCIM, HERC5, CBR3, IL15RA, CXCL3, IRAK3, RASGRP1, TAP1, IL1RN, ACKR3, IDO1, TSLP, TNIP1, NEURL3, SAA2, BIRC3, S100A9, GZMB, CCL20, PRF1, NLRP3, CTAGE15, VCAM1, CXCL2, TNFAIP3, MMP1, SAMD9L, UNC13A, SERPINB4, CYP24A1, NOD2, CXCL10, ELOVL7, RXFP1, IFIH1, TNFAIP6, FAM124A, RIPK2, IKBKE, PSTPIP2, SLC39A8, ALAS2, CNGB1, CCR7, CCL4L1, CMPK2, GJB2, AQP9, SLAMF7, SP6, RIGI, NFKBIZ, SDC4, VNN1, IL2RA, HS3ST1, BCL2A1, DNER, STAT4, SLAMF1, MMP12, MMP10, HSD11B1, G0S2, ACTBL2, SOD2, SLC6A14, MYO1B, SAA1, PTGES, INHBA, TNFAIP8, XDH, SELE, KYNU, SERPINB3, TNFRSF11B, IL23A, PTGS2, NIBAN1, TNF, OAS2, FPR3, ADAMTS9, CXCL1, BMP2, SGPP2, BATF2, KLHDC7B, GBP5, RCSD1, NAMPT, TNFSF15, SERPINB2, CD274, SLC39A14, IRF1, IL17C, CA8, CLEC4E, TNFRSF6B, EBI3, NIPAL4, IL4I1, PRDM8, NINJ1, CXCL5, ICAM1, IL1B, CCL2, ZC3H12C, MX1, GPR84, LRRC55, EPSTI1, CCL3L3, SEMA7A, NAV3, RND1, TMEM171, HCK, LTB, XAF1, TNFRSF9, SERPINE1, ADORA2A, ETV7, IFIT3, LIF, SLC19A3, CHST2, EREG, CXCL6, IFI44L, HILPDA, TLR2, PI3, BATF3, OAS3
Column: 41467_2024_48141_MOESM6_ESM.xlsx-Figs_1A_and_1B-Gene

Genes (5): IL11, TLR2, ACTBL2, SERPINB2, BIRC3
Column: 41467_2024_48141_MOESM6_ESM.xlsx-Fig_1C-Gene_assignments

Genes (5): CCL3, MMP3, IER3, NFKB1, CSF2RB
Column: 41467_2024_48141_MOESM6_ESM.xlsx-Fig_1C-Unnamed_4

Genes (5): NFKB2, NFKB1, IL23A, PTGS2, SERPINE1
Column: 41467_2024_48141_MOESM6_ESM.xlsx-Fig_1C-Unnamed_5

Genes (6): IL1A, GZMB, SERPINB2, PTGS2, CCL8, MMP1
Column: 41467_2024_48141_MOESM6_ESM.xlsx-Fig_1C-Unnamed_6

Genes (5): BCL2A1, NFKB2, CXCL8, PLAU, IRAK3
Column: 41467_2024_48141_MOESM6_ESM.xlsx-Fig_1C-Unnamed_7

Genes (5): IL2RA, LTB, NFKBIA, CXCL2, IL1B
Column: 41467_2024_48141_MOESM6_ESM.xlsx-Fig_1C-Unnamed_8

Genes (5): PTGS2, MMP3, NFKBIA, IL15RA, IKBKE
Column: 41467_2024_48141_MOESM6_ESM.xlsx-Fig_1C-Unnamed_9

Genes (5): TNF, NFKBIA, CX3CL1, TNFAIP3, STAT4
Column: 41467_2024_48141_MOESM6_ESM.xlsx-Fig_1C-Unnamed_10

Genes (56): CCL3, CHI3L2, SAA1, PTGS2, S100A7, SERPINB7, CRB2, MMP3, SERPINB3, KCTD14, FLG, RBM14-RBM4, MT1H, SERPINB4, OLFM4, MT1G, EGFL7, CSF2, SAA2, CILP, CXCL1, DNER, UBD, SLC30A2, CCL2, FPR3, LRRC55, SLC26A4, CXCL6, CYBB, CLEC4E, CHGA, MT1F, CYP24A1, ALPP, CCL3L3, CCL20, NOS2, SST, MT1M, NEURL3, MT1X, IL1B, CCL4L2, HSD11B1, FCGR3A, IL1A, TNFAIP6, RND1, CSF3, IFI6, CCL4L1, IDO1, IL24, VCAM1, MT1E
Column: 41467_2024_48141_MOESM6_ESM.xlsx-Figs_S1A_and_S1B-genes

Genes (7): IL1A, PTGS2, NOS2, CCL3, CYP24A1, RND1, MMP3
Column: 41467_2024_48141_MOESM6_ESM.xlsx-Fig_S1C-Unnamed_5

Genes (16): CD93, NOTCH1, CDH5, ANPEP, ADAMTSL4, TIE1, PKP1, HSPG2, DEFB4A, PCDH12, LAMA5, LRP1, LY75-CD302, ACKR3, BMP2, S100A7
Column: 41467_2024_48141_MOESM6_ESM.xlsx-Figs_2B_and_2C-Gene

Paper: PMC11069574
